Source: Rummagene, which extracts columns of genes from supplementary tables. Genes are given as human symbols even where the study used another organism, and not in the table's order.

Genes (226): ABCC6 AGPAT2 AMPD3 ANKRD22 AP4S1 APIP ARID1A ARIH1 ATG9B ATL3 ATPSCKMT BFSP2 BHLHE41 BTLA C12orf75 CACNG6 CALHM6 CAPN12 CAPN6 CARD6 CCDC69 CDC37L1 CDH3 CDSN CER1 CNN3 CPA3 CPEB4 CPXCR1 CRYBB1 DCUN1D1 DCUN1D2 DDX3X DEFB129 DIABLO DMBX1 DNAJC12 DNALI1 DOCK3 DPH2 EAPP EIF2AK3 EVI2A EVPLL FAM20A FAP FBRSL1 FBXL3 FEM1A FXYD5 FXYD6 GABRG2 GALNT10 GHR GIMAP8 GLE1 GPC4 GPR161 GRAP HAND2 HBZ HEBP1 HMGB3 HNRNPU HOXB2 HOXC11 HS2ST1 HTN1 IFNB1 IL15RA IL1RAPL1 IL9R ILKAP IMMP1L INO80C INPPL1 INSM1 IQGAP1 IRX1 IRX5 ITFG1 ITGA5 ITGB3BP ITGB7 ITIH1 JAKMIP2 KCNIP3 KCTD19 KIR2DL4 KLHL22 L1CAM LENG9 LGALS13 LGALS4 LILRA3 LMCD1 LPCAT1 LPO LRGUK LRRC41 LSM14B LSP1 LTBR MACF1 MAPK6 MAT2B MEP1A METRN MFAP5 MICB MMAB MRPL54 MRPS31 MXRA8 MYL4 NCKAP5 NECAP1 NF1 NINJ1 NKG7 NPC2 NR5A1 NRXN2 NUDT9 NUFIP1 NUS1 OIT3 OR51E2 OSGEPL1 P2RX4 PALMD PALS1 PAPSS1 PARP2 PCBP4 PDGFB PDK3 PFKFB3 PHEX PHKG1 PHTF1 PHYHIPL PID1 PIGR PLA2G1B PLA2R1 PLB1 PLEKHO2 PPCS PPY PRG2 PRICKLE3 PRKRA PROM2 PRR15 PSD4 PSMC5 PTGER4 PTP4A1 QRICH2 RAB27A RAD54L RBM42 REL RHBG RHOD RNPEPL1 S100P SCMH1 SENP7 SERPINA9 SESN3 SHPRH SLC22A8 SLC34A3 SLC35D1 SLC39A1 SLC45A2 SNAP29 SNAP91 SNX16 SOCS3 SPATA16 SRXN1 SVEP1 SVOP SYCE2 TAF1L TAPBP TEX15 TGFA TGFB2 THAP5 THTPA TIFA TLCD5 TLX1 TM7SF2 TMED5 TMEM220 TMEM229B TNFSF13 TPRA1 TRAPPC2 TRIM29 TRIM52 TRPM3 TRPV5 TSPAN14 TTC7A UBE2V2 UROD USPL1 UTP15 UTP18 UTP3 VPS26C WARS2 WBP11 WDFY1 YTHDF2 ZNF169 ZNF436 ZNF563 ZSCAN10 ZW10
Column: 41598_2017_12087_MOESM3_ESM.xls-Gain_and_Loss_genes-Unnamed_5
Caption: genes in the meta-analysis of the A vs. OD samples (Fig. 2d, Supplementary Table **S2**)  Supplementary Table S2

Genes (233): ACTL7B ANO8 APOC3 ARID4B ARMCX5 ARPC2 ARRB2 ASF1B ASPH ATP5F1E ATP6AP2 BBS4 BCL2A1 BCL7A C1orf159 C1orf94 C9orf85 CBFB CCAR1 CCDC88C CCL23 CCR2 CD70 CDC14A CDC73 CEACAM1 CEP97 CFC1 CFP CHADL CIAPIN1 COL13A1 COX6B2 COX7C CPA4 CRY1 CRYBA4 CRYGN CSMD2 CYP2S1 DAP DCLRE1A DCUN1D4 DNASE2 DZIP3 ECM2 EFNA4 EFNB1 EFS EMILIN1 ENG EOMES EPOP ERGIC2 ESRRB ETHE1 EXOSC10 EYA3 FAM47C FBXO32 FBXO42 FCHSD1 FDXR FUCA1 FUCA2 FUT5 GALC GALP GPM6B GPR27 GPR34 GPRC6A GRAPL GRIA2 GRIP1 GZMM HASPIN HLA-G HNRNPA0 HOXA13 HR HSD3B2 HSPH1 IFNA8 IFT25 IL4I1 INA IPO7 IQCF3 ISOC1 KCNE3 KICS2 KLF16 KLHL6 LAMB2 LONRF1 LSAMP LTF MALL MBD5 MED18 MEGF9 MFSD6L MINDY3 MMADHC MRPL45 MS4A15 MS4A7 MSRB3 MTNR1A MYL11 MYOF NBEAL2 NCOR1 NDUFA6 NEXMIF NFATC2IP NKIRAS1 NLRP4 NMNAT2 NNMT NONO NUCKS1 NUMBL OAZ2 OPA1 OSR1 OTOS PA2G4 PCMT1 PDCD1 PDZD11 PDZD2 PDZK1IP1 PEX11G PGBD5 PIGB PIKFYVE PIP5K1A PITPNC1 PIWIL2 PLXND1 PPFIBP2 PRDM15 PRDM6 PRSS8 PRTN3 PSMD12 PSMD4 PSME3IP1 PSPN PTGER2 PTOV1 PURG PYROXD2 QTRT1 RAB10 RAB28 RAB32 RALGDS RBM34 RBMS1 RETSAT RHPN1 RILPL2 RNF112 RPL24 RPUSD4 RRAS S100A6 SAG SCCPDH SCGB1D1 SDC2 SERINC1 SET SFT2D2 SKAP2 SKIC8 SLAMF8 SLC22A11 SLC25A37 SLC36A1 SLC7A9 SMU1 SNAI3 SOCS1 SPATA46 SPINT1 SPMIP4 SPOCK1 SRPK2 STAG3 STEAP4 STK38 SUCLA2 SYNM SYT4 TBC1D22A TEKT2 THADA TM9SF2 TMEFF2 TMEM108 TMEM161B TMEM175 TMPRSS11B TMUB1 TNFAIP8 TNFSF15 TNKS TP53INP1 TP73 TRABD TRNAU1AP TUBGCP3 UGT2A3 UPP2 USP32 VAMP3 VANGL1 VRK3 WBP4 YIPF5 ZC3H8 ZCCHC7 ZFYVE21 ZMYM6 ZNF14 ZNF189 ZNF282 ZNF526 ZNF778
Column: 41598_2017_12087_MOESM3_ESM.xls-Gain_and_Loss_genes-Unnamed_6
Caption: genes in the meta-analysis of the A vs. OD samples (Fig. 2d, Supplementary Table **S2**)  Supplementary Table S2

Genes (235): A2ML1 ADAMTS7 ADNP2 AFG2A AIM2 AKR1B10 ANAPC13 ANGPT4 ANKRD60 ANP32D AP4E1 AQP8 ARF5 ARHGEF9 ARPC4 ASB1 ATP8B2 ATP8B3 AVP B2M B3GNT6 BMAL1 BMP1 BSDC1 C4orf17 CABP4 CADM2 CALML6 CALR3 CASD1 CAV3 CC2D2B CCDC127 CCDC90B CCL17 CCNB1IP1 CCR10 CCR4 CCRL2 CD177 CD2AP CDH23 CEACAM7 CHST4 CIMIP2C CLDN14 CLEC4C CMTM2 COG3 CRB1 CREBZF CRLF3 CSMD3 CSTA CTSZ CYP2A7 CYP2F1 DCT DDX5 DGKH DHRS2 DNAJC3 DOK1 DORIP1 DRD2 DRD4 DSCAML1 DUSP23 DYRK1B EEF1AKMT2 EMILIN2 EML2 EPRS1 ESR1 ESRRG ETS1 FASLG FCGR2B FCN1 FCN3 FDPS FERD3L FEV FGD3 FIGNL1 FPR2 GARRE1 GAS2L2 GBE1 GBP5 GIMAP1 GIMAP2 GKN2 GLTPD2 GOPC GPR141 GPR162 GPR35 GSC2 H2AZ2 HDDC2 HLA-DOB HLX HSCB HSPA4L HSPA6 IFNA4 IL25 IMPG2 INTS11 INVS IQGAP2 IRAG1 IRAK1 ITGA4 ITGA9 KIF26B KIR2DL2 KLK13 KPNA1 KRT5 KYNU LDB1 LIG1 MAP3K12 MEF2D MEFV MEGF8 MRPL10 MRPL3 MUC1 MYO9A NAALADL1 NAIF1 NAV1 NFAM1 NIBAN1 NIPA1 NOD2 NPDC1 ODF4 OGFOD2 OMA1 OR2S2 P2RY8 PAQR7 PAX7 PCSK2 PLAGL1 PLXNA3 PPARD PPID PRKD2 PSMA1 PSMB2 PTCH2 PTDSS2 PTGFRN PTPRCAP PZP RAB3D RABEP1 RABGEF1 RAVER1 RBBP5 RHOXF1 RNF121 RPS16 RUNX3 S100PBP SANBR SCGB1D2 SCML2 SCN7A SECTM1 SETD3 SEZ6 SGO1 SLC16A4 SLC25A45 SLC25A5 SLC38A5 SLC4A1 SLC5A3 SLITRK5 SNAI1 SNRNP70 SNX3 SOX8 SP100 SPATS2 SPSB4 SRGN SSH1 STATH STAU1 STIP1 STOX1 STX6 SUSD5 SYF2 TAAR8 TAS2R50 TCIM TEKTL1 TFF1 TGFBR1 TGIF1 TGM4 TMC2 TMC4 TMEM102 TMEM169 TNFRSF17 TPRG1 TREM1 TRIML1 TSPAN1 TUB UBA3 UFD1 UFSP2 VMO1 XKRX XPO7 ZFP28 ZFYVE16 ZIK1 ZNF182 ZNF23 ZNF317 ZNF552 ZNF638 ZNF879 ZSCAN20
Column: 41598_2017_12087_MOESM3_ESM.xls-Gain_and_Loss_genes-Unnamed_7
Caption: genes in the meta-analysis of the A vs. OD samples (Fig. 2d, Supplementary Table **S2**)  Supplementary Table S2

Genes (228): AANAT ABCC3 ACACA ADAMTSL4 AKR1A1 ALPK1 APLN APOH ARMH1 ARNT2 ARPC5 ASB8 ASCL3 ASTN1 B3GALT5 B3GNT3 B4GALNT4 BAG3 BAK1 BANF1 BATF3 BCL2L12 BEST2 BIRC7 BRAP BSND C4orf46 CACNA1H CALML5 CCDC57 CCDC9 CCT5 CD209 CD276 CD40 CEBPD CENPE CFAP276 CHIC1 CHST9 CLK4 CLN6 CMTM5 COL1A1 CRTAM CUX2 CYBRD1 CYFIP1 CYP2D6 DAPK3 DLX4 DPP3 DUSP22 ELOVL4 EPO ERCC3 ESR2 EXT1 FAM169A FAM174A FAM186B FAM3B FAM53C FARP1 FBXL8 FBXO45 FCRL1 FGFBP3 FIMP1 FOLR2 FOXF2 FOXI1 FOXRED1 FPGT GCA GEM GLB1L GP1BA GPR155 GPR82 GPRIN1 GRIK2 GSPT2 GSTA4 GYS1 H1-4 HDGFL3 HLA-DPA1 HLA-DRA HOXA5 HTR1B IFNAR2 IGLON5 IL11 IL1B IL7R INSYN2A ITGB3 ITPRIP KCNH1 KCTD12 KIF2C KLHDC7A KRABD5 LAG3 LARS1 LBH LEO1 LGALS14 LIAS LRP11 LRRK1 LRRTM1 LYZL1 LYZL6 MED13L MIA MLANA MLPH MMP8 MN1 MS4A6A MSL3 MSTO1 MTMR9 MXD3 MYADM MYO1G NAT10 NDFIP1 NDST2 NDUFS3 NFIA NHLRC3 NKAIN3 NKRF NPC1L1 NRXN1 NUP62 PARP15 PCDHB6 PDLIM7 PELO PEX10 PEX13 PGAP6 PGLYRP1 PHTF2 PIK3R3 PIP4P2 PLBD1 PLEKHG6 POLR1G POU3F1 POU6F1 PRDM10 PRMT7 PSG4 RBM38 RCAN3 RHOG RIBC2 RNASEL RNF2 RPL11 SAGE1 SAMD9L SAP30L SCN10A SDF4 SERINC2 SERPINB3 SHOX SLC16A11 SLC25A12 SLC25A32 SLC25A38 SLC26A2 SLC39A10 SLC4A7 SLC7A6 SLCO2B1 SMCHD1 SMG5 SPMAP2 SRP68 SRRM1 SRY STAT6 STK39 SUGT1 TAF13 TAFA2 TAS2R5 TCEAL8 TENT5B TFR2 TG TH TIMM17A TLX2 TMEM106A TMEM177 TMEM51 TNFRSF11A TNIP2 TNS4 TOX TRIM31 TTLL12 UBA2 UBIAD1 UBL3 VGLL3 WDR75 WHR1 WIPF1 ZBTB12 ZFTRAF1 ZMPSTE24 ZNF343 ZNF354A ZNF559 ZNF570 ZNF580 ZNF626 ZNF784 ZNF791
Column: 41598_2017_12087_MOESM3_ESM.xls-Gain_and_Loss_genes-Unnamed_8
Caption: genes in the meta-analysis of the A vs. OD samples (Fig. 2d, Supplementary Table **S2**)  Supplementary Table S2

Genes (232): AADAC AASDHPPT ABCD1 ACADVL ACIN1 ACOT11 ACSF2 AK2 AKAP6 ALPL ANKRD30A ANO4 APOA5 AQR AREG ARID4A ARL8B AS3MT ATAD3C ATP6V1G2 AXL BCAM BCKDHA BLTP2 BMP2 BRPF1 CALCOCO2 CAPZA2 CCDC136 CCKAR CCT8L2 CD4 CDKN1A CDKN2AIP CELSR1 CHEK2 CISD2 CLEC11A CLGN COMMD6 COPS8 COX16 CRMP1 CSTPP1 DCTN5 DERL3 DHDDS DHX34 DISP1 DNAH1 DNAJB9 DNAL4 DND1 DOCK5 DPEP2 DPP6 DPP9 ECHDC3 EIF4B EIF5 EPB41L3 ERC1 EXOSC2 FAM47E FANCA FANCD2 FGF5 FMO5 FUT3 FUT7 FXYD4 GAGE1 GALM GALT GBP4 GET1 GIGYF1 GIPC2 GLRX GNAL GPATCH1 GPN2 GPX1 GRB10 GREB1 HIRIP3 HTR1D IDH3A IDI2 IGF2R IL1A ING1 JAK1 KIF21A KIR2DS1 KIR2DS4 KPNA6 KRTAP9-3 LAMP1 LHFPL4 LOXL2 LRFN1 LRRC32 LRRC8E MADCAM1 MAP1LC3B MAP3K11 MASP2 MBNL3 MED19 MEGF11 MEGF6 MMP7 MRGPRF MTF2 MTMR12 MUC5B MYEF2 NDUFS1 NEK8 NEU2 NKX2-5 NOLC1 NRCAM NUP133 NUP50 OLR1 OR4D2 OXTR PAPOLB PDCD10 PDE10A PDE6C PDE8A PDLIM2 PF4 PFDN4 PIAS3 PJA2 PLEKHA4 PLOD2 PMP22 POLG POMGNT1 PPP2R5E PREPL PRRG4 PTGR2 PVR PYHIN1 RAB35 RALGPS2 RASSF5 REEP6 RFX1 RGS5 RHOF RIMS2 RPL7 RPS12 SART3 SASH1 SBF2 SCIN SHISA9 SHLD1 SHOC2 SIGLEC1 SLC10A1 SLC1A6 SLC25A19 SLC2A4RG SLC38A2 SLC39A4 SLC3A2 SLC43A1 SLC46A2 SLC4A2 SMARCD1 SMPDL3B SOX21 SPARCL1 SPINK4 SPMAP1 SRC SRD5A2 SRI ST6GAL2 STK3 SUPT16H SURF4 SYNJ1 SYT17 TACSTD2 TATDN3 TBX21 TDRD9 TEAD2 TESK2 TFF3 TMCO2 TMED6 TMEM109 TMEM117 TMEM176B TMEM196 TMEM270 TMEM61 TNFRSF10C TNFRSF11B TNKS2 TRIP13 TSHZ1 TXN2 TXNDC9 UBTD1 UNC80 USP16 VMA21 VPS29 WNT11 XPA ZAN ZAP70 ZFP2 ZNF253 ZNF32 ZNF417 ZNF575 ZRANB2 ZSCAN22 ZXDA
Column: 41598_2017_12087_MOESM3_ESM.xls-Gain_and_Loss_genes-Unnamed_9
Caption: genes in the meta-analysis of the A vs. OD samples (Fig. 2d, Supplementary Table **S2**)  Supplementary Table S2

Genes (230): AAGAB ABCC1 ADAM12 ADAM22 AMN AMOTL1 ANG ANXA2 AP1S3 APEX1 APOOL B3GALT6 B3GNT8 BCDIN3D BDKRB2 BPTF BTG4 C11orf58 C20orf173 C22orf39 CAPN1 CARD8 CASP8 CCDC121 CCDC141 CCDC146 CCDC40 CCDC70 CCND2 CCNJL CD52 CEACAM3 CHCHD2 CHRNB3 CLEC16A CNTF COPB1 COPZ2 CRYAA CSDE1 CSN1S1 CSRNP2 CUL2 CXXC4 CYP24A1 CYP27B1 CYP4F12 DEFA5 DLG1 DMAC2L DOK2 DTX2 EGR1 ELFN2 ELL EML4 EPM2AIP1 ERMAP F2RL3 FH FOXL1 FRY FSCN2 GARIN1B GATA1 GNL2 GNPDA2 GOLGA5 GOLPH3 GORASP2 GPHB5 GSX1 GZMA H2AC14 H2BC15 H3C7 HDHD5 HGF HIVEP3 HLA-A HLA-DPB1 HLA-DQB2 HLA-F HMGN5 HSPG2 ICAM1 IDI1 IDO1 IFI44L IFT81 IL18R1 IL36R INTS1 ITGAD KASH5 KCNA2 KCNH4 KIAA0232 KLF17 KRT20 KSR2 LENEP LOXHD1 LSG1 MACC1 MAFG MCM4 MCOLN1 MFHAS1 MGAT1 MORF4L2 MORN4 MOS MRC2 MRPL20 MRRF MS4A14 MSRA MTX2 MYO10 NAP1L5 NAT14 NFIC NLRP1 NLRP10 NME1 NPHP1 NPM1 NPPB NSMCE1 NUDT15 OASL OR7E24 OSBPL8 P2RY2 PACRGL PAFAH1B1 PAIP1 PAIP2 PALM3 PAX3 PCNP PDE4B PEAR1 PEPD PHF21A PHOSPHO2 PITPNM1 PKP4 PLCG1 PLCXD3 PRKAR2B PRTG PSTPIP2 PUS7L PYGO2 QPCTL RAD17 RASL11A RASSF8 RBM15 RBM26 RBM27 RBMX2 RIN3 RPAP1 RPGRIP1 RPP14 RRAGA RTL5 S100A9 SCD5 SDF2L1 SEC24B SERPINA10 SERPINB11 SERPINC1 SH3PXD2B SLAMF1 SLC10A3 SLC25A15 SLC25A28 SLC30A8 SLPI SMURF1 SP140L SPATA31G1 SPATA6 SPNS3 SPRR2G SPRR4 SPTY2D1 SRGAP2 STAR STRN3 TEP1 TERB1 TFB2M TGM3 THRSP THSD7A TLR10 TMEM106B TMEM217 TMEM53 TMEM88 TMTC4 TOGARAM2 TOR1AIP1 TP53I11 TPD52L3 TSC1 TTF2 TUG1 TXNL1 UBE2G1 USP48 VPS33A WDR55 WDR59 ZBTB48 ZC4H2 ZCCHC14 ZFP62 ZFR ZIC4 ZNF234 ZNF423 ZNF596 ZP2
Column: 41598_2017_12087_MOESM3_ESM.xls-Gain_and_Loss_genes-Unnamed_10
Caption: genes in the meta-analysis of the A vs. OD samples (Fig. 2d, Supplementary Table **S2**)  Supplementary Table S2

Genes (232): A4GALT ABCC10 ABCG5 ACSM2A ACSM5 ACTL7A ADH6 ADIG AIDA AKAP11 ALG9 ALX4 AP3B2 APCDD1 APH1A ASGR2 AZI2 BAG2 BBS7 BMP2K BMX BTBD10 BTBD19 C1R C2CD2 C9orf40 CADM1 CASP4 CBFA2T2 CCDC149 CCL20 CCT6A CDC25C CDCA8 CEP120 CHERP CHMP1B CISD1 CLDN23 CLEC4G CLEC5A CLIC2 CNRIP1 COX4I1 CPSF4 CSF2 CSNK2A1 CSNK2A2 CTSB CXADR CYP4F8 CYP7A1 CYTH1 DAZAP2 DBN1 DEGS1 DISP2 DMC1 DMWD DNAH8 DNAJC17 DNAJC19 DNMT3L DPF2 DTD1 DUSP6 EGFLAM EXOSC6 FAF1 FAR1 FBN2 FBN3 FBXO3 FCAR FDFT1 FOSL1 FOXJ3 FREM3 FSD2 FUS GAL3ST4 GALNT5 GBP1 GBX1 GDAP1L1 GDPD5 GHRHR GM2A GMPS GNG5 GNPTG GP6 GPC2 GPR84 GZMB HAVCR1 HEBP2 HLA-DQA1 HMGA1 HMGCS1 HNRNPUL2 HOMEZ HOXA6 ICOS IFNGR1 IMPA2 INPP5B IPPK IRF1 KCNJ13 KCTD11 KDM3A KLF15 KLHL23 KRTAP13-1 LHX2 LTB4R LTBP4 MATR3 MED6 MIER2 MITF MKNK2 MMP9 MS4A6E MTFMT MTMR4 MYO15B MYO1A NARS1 NBR1 NCOA2 NCOA5 NDUFA8 NDUFB1 NDUFB6 NEURL4 NFXL1 NPFFR1 OLFML1 ORMDL2 OSM PABIR1 PABPC4 PDCD6IP PEF1 PER2 PHLPP2 PIH1D1 PIK3R4 PLA2G6 PLCE1 PLVAP POLB POLR1B POLR2F PPIE PPIH PPP1CC PPP2R2B PRKAA1 PSG5 PTGDR PUSL1 PVRIG RAC3 RAD9A RADX RAN RASEF RBM45 RCC2 RCOR2 RCOR3 REEP1 RHO RMI1 RNASE4 RNF141 RNF4 RUVBL2 S100Z SEC23IP SEC31A SERPINB8 SERPINH1 SIRT1 SLC16A14 SLC19A2 SLC1A1 SLC35E3 SMAGP SP3 SPIB SPIC SPOCD1 SQOR ST14 STARD3 SYCN TC2N TCEA3 TEKT5 TES TMEM147 TMEM184C TMOD3 TNNT1 TOX3 TRAK1 TRHR TRIM2 TRIM58 TRMT11 TRPV2 TSLIG1 TXNDC15 TXNRD1 UEVLD UNC13A USP49 VPS26A YWHAE ZBTB3 ZC3HAV1 ZFAND5 ZG16 ZMAT3 ZNF134 ZNF747 ZNF800 ZUP1
Column: 41598_2017_12087_MOESM3_ESM.xls-Gain_and_Loss_genes-Unnamed_11
Caption: genes in the meta-analysis of the A vs. OD samples (Fig. 2d, Supplementary Table **S2**)  Supplementary Table S2

Genes (218): ABI3 ADAMTS2 ADAP2 AFF1 AGTRAP AIF1 APBB1IP APOBEC3G ARHGAP30 ARHGAP9 ARHGEF10L BANK1 BATF BIN2 BST1 BTK C16orf82 C1QB C1QC C3 C3AR1 C7 CACNA2D4 CAPZB CASP10 CASS4 CC2D1B CCL2 CCL5 CCR1 CCR5 CD180 CD19 CD27 CD300C CD33 CD3D CD83 CD84 CEACAM21 CIDEB CIITA CISH CLEC7A CMTM7 COL14A1 CSF1R CTSW CXorf65 CYBA CYBB CYTL1 DAPP1 DCLRE1B DEF6 DENND1C DENND4B DHRS3 DIRAS3 DOC2B DOCK8 DSG3 ELF4 ENPP1 FCGBP FCGR3B FGD2 FPR1 FSTL1 GAB3 GBP2 GBP3 GFPT2 GFRA3 GH1 GJB3 GLIS3 GMIP GNG12 GPR132 GPR65 GSDMC GZMH GZMK H2BC12 HAMP HCST HLA-DMA HLA-DMB HLA-DOA HLA-DQB1 HOXA10 HOXD8 HPD IGF1 IKZF1 IL10RA IL13RA1 IL16 IL18BP IL18RAP IL1R1 IL2RA IL2RG IL4R IRAG2 ITGB4 ITGB5 JAK3 KCNJ5 LAMP3 LAPTM5 LAT2 LCK LCP2 LEPROT LILRA1 LMOD1 LPAR6 LPP LRMDA LRRC25 LSM10 LST1 LTBP2 LY86 LYPLA2 MAP3K14 MAPKAPK3 MARVELD1 MMEL1 MMP19 MTHFR MYL12A NAGA NECAP2 NFKBID NLRP3 OLFML3 ORAI2 OSMR PAK4 PEX14 PGC PHETA2 PI16 PIK3AP1 PIK3R5 PLCB2 PLCG2 PLD4 PLEKHM2 PLEKHO1 PLXDC2 PMFBP1 POPDC1 POU2F2 PRF1 PTAFR PTPN6 PTPN7 RABAC1 RAC2 RELB RGS10 RHOH RIPK3 RNASE2 RPS6KA1 RRAGC RREB1 S100A10 S1PR3 SASH3 SERPINB9 SERTAD1 SERTAD3 SH2B3 SH3BP2 SHKBP1 SIGLEC10 SIGLEC11 SIGLEC9 SIPA1 SIX2 SLC1A5 SLC2A5 SLC5A9 SSU72 SYTL3 TBC1D10C TBC1D2B TBXAS1 TFAP2D TFPI TIPE2 TIPE3 TLR5 TLR6 TMC8 TMEM119 TMSB4X TNFAIP3 TRAM2 TRPM2 TUBB6 TXNDC12 TYROBP USF2 VCL VENTX VSIR WDFY4 WDTC1 XCL1 ZDHHC12 ZFP36L1 ZNRF2
Column: 41598_2017_12087_MOESM3_ESM.xls-up_and_down_regulated_genes-Unnamed_1
Caption: genes in the meta-analysis of the A vs. OD samples (Fig. 2d, Supplementary Table **S2**)  Supplementary Table S2

Genes (274): ABAT ACAT1 ACSL6 ACTR6 ACTR8 ACVR2A AFDN AHSA1 ANGEL2 ANKMY2 ANKRA2 ANKRD46 ANKRD55 ANO5 AP1G1 API5 ARFGAP2 ASNSD1 ATF2 ATP2A2 ATP5F1B ATXN10 BBS10 BMP7 BRPF3 BUB3 C12orf76 CACNG4 CAPRIN1 CCDC117 CCT7 CDKN1B CELSR3 CHKA CKAP5 CLIP4 CNOT6 COG1 COQ10A CRKL CRNKL1 CRYZL1 CSNK1G3 CSTF2 CUL3 CYC1 DCTN4 DDX1 DDX18 DDX23 DDX42 DDX55 DENND5A DNAJA2 DPY19L2 DRG1 DUSP12 EARS2 ECD ECSIT EIPR1 ELP3 ENDOG EPC2 ETV4 FAM184B FANCF FASTKD2 FASTKD3 FBXO28 FITM2 FKTN FLVCR1 FXR1 GATD3 GDAP1 GLDC GLRB GNE GNG2 GRAMD1B GRM8 GSPT1 GTF2H1 GTF3C3 HCFC2 HDAC4 HIP1R HMG20A HMGCR HPF1 HSDL1 HSF2 HSP90AB1 HSPA9 INSM2 INTS7 KBTBD2 KBTBD4 KIDINS220 KIF2A KLHL12 KPNA5 LANCL2 LARS2 LCLAT1 LETMD1 LINGO1 LMBR1 LNPK LRP4 LRP8 LRPPRC LRRN1 MAK16 MARF1 MARK1 MATCAP1 MCF2 MCPH1 MEX3B MKKS MLLT3 MMUT MON2 MRFAP1L1 MRPL35 MRPL46 MRPS25 MRPS30 MTREX MYNN MYT1 NALF1 NAP1L3 NCAM2 NDRG3 NDUFA10 NDUFAF2 NEIL2 NFYA NLGN3 NLGN4X NRSN1 NUDT21 NUDT7 NUP160 OLFM4 OSBP PAK3 PARP3 PCMTD2 PDCD6 PDHX PDZD8 PGAP1 PITPNB PJA1 PLEKHA6 PLXNB3 PNMA1 PODXL2 POLR3F POU3F3 PPP1R15B PPP1R3E PRMT3 PRPF8 PRPSAP2 PSD2 PSMD10 PTCD3 PTPRN2 PTRH2 RAB2A RAB33A RAB39B RAB5B RAI1 RBM4B RGR RIC3 RLIG1 RMND5A RMND5B RMP64 RNF113A RNFT2 RNGTT RNPS1 ROBO1 RPRD1A RRN3 RTKN SAMM50 SCRN3 SEC63 SELENOT SF3A1 SIGMAR1 SIRT3 SLC12A6 SLC17A8 SLC25A27 SLC39A6 SLC39A9 SLU7 SNRNP27 SNRPD1 SNX13 SPAST SPRED2 SPRYD4 SQLE SS18L1 ST13 STX16 SUB1 SUCLG1 SUPT7L TACC2 TCEAL1 TDRKH TERF2 TET1 TFCP2 THAP2 TMEM135 TMEM18 TMEM41B TMEM9B TMPRSS5 TMX2 TOMM20 TOMM22 TRIM68 TRMT61B TRPC3 TRUB1 TSG101 TSPAN13 TUBGCP5 TXNDC16 UBA5 UBQLN2 UQCRC2 USE1 USP30 USP37 USP47 VDAC3 VKORC1L1 VMA22 VSTM2A WDR89 XRCC5 YAF2 YEATS4 YIPF6 YPEL4 ZC3H6 ZDHHC17 ZFR2 ZMIZ1 ZNF140 ZNF26 ZNF268 ZNF41 ZNF493 ZNF512 ZNF558 ZNF654 ZNF680 ZNF99
Column: 41598_2017_12087_MOESM3_ESM.xls-up_and_down_regulated_genes-Unnamed_6
Caption: genes in the meta-analysis of the A vs. OD samples (Fig. 2d, Supplementary Table **S2**)  Supplementary Table S2

Genes (10): ATF2 ATP5F1B CUL3 HDAC4 HSP90AB1 LCK PRPF8 PTPN6 TERF2 VCL
Column: 41598_2017_12087_MOESM3_ESM.xls-hub_genes-Unnamed_1
Caption: genes in the meta-analysis of the A vs. OD samples (Fig. 2d, Supplementary Table **S2**)  Supplementary Table S2

Paper: PMC5603565 (part 2 of 2)
